Gene lists read by software from the paper's tables and supplementary files (Rummagene). Names were converted to human gene symbols, whatever the organism studied; row order is not kept.

Genes (39): NDUFS8, NDUFS5, NDUFA8, NDUFV2, NDUFS2, NDUFB3, NDUFA11, NDUFC1, COXFA4L2, NDUFV3, NDUFC2, NDUFB7, NDUFV1, NDUFB10, NDUFB11, NDUFS7, NDUFB1, NDUFA10, NDUFB6, NDUFA13, NDUFAB1, NDUFA12, NDUFB5, NDUFB2, NDUFA2, NDUFS4, NDUFB4, NDUFS6, NDUFA6, NDUFA5, NDUFA9, NDUFA7, NDUFB8, NDUFB9, COXFA4, NDUFA1, NDUFS3, NDUFA3, NDUFS1
Column: pone.0057563.s020.xlsx-Additional_file_20-1_6_5_3; pone.0057563.s020.xlsx-Additional_file_20-1_6_99_3
Caption: most significant signaling pathways identified were oxidative phosphorylation and mitochondrial dysfunction (Figure 1 and **Table S20**)  Members of each significant group of molecules within the oxidative phosphorylation and mitochondrial dysfunction pathways. This table includes members within each group of molecules represented as various shades of red. The intensity of the node color indicates the degree of fold coverage in the RNA-Seq dataset. Nodes shown in gray represent genes from the dataset that did not meet the fold coverage cutoff, and nodes shown in white represent genes that are in IPA's Knowledge Base but not in the dataset.(XLSX)  Click here for additional data file

Genes (30): COX6B1, COX6C, COX7C, COX11, COX7A2L, SDHB, COX8C, COX7B2, COX7A1, COX6B2, UQCRC1, COX15, COX8A, CYC1, COX7B, UQCRHL, UQCRH, COX4I1, COX7A2, COX4I2, SDHD, SDHC, UQCRQ, UQCRB, UQCRFS1, COX6A1, UQCR10, COX6A2, UQCRC2, UQCR11
Column: pone.0057563.s020.xlsx-Additional_file_20-1_3_5_1_and_1_3_99_1

Genes (19): ATP6V0A4, ATP6V1G1, ATP6V1G2, ATP4B, PPA1, ATP5F1E, ATP6V1E2, ATP6V0B, ATP6V1E1, ATP12A, ATP7A, ATP6V0C, ATP5MG, ATP6V1C2, ATP6V0D1, ATP4A, LHPP, ATP6V1G3, ATP6V1C1
Column: pone.0057563.s020.xlsx-Additional_file_20-3_6_3_10

Genes (25): ATP5MC3, ATP6V1F, ATP5PB, ATP6V0A1, ATP5F1D, ATP5PO, ATP6V1A, ATP5PD, ATP6V1B1, TCIRG1, ATP6AP1, ATP6V0E2, ATP5MF, ATP6V0D2, ATP5MC2, ATP6V0A2, ATP6V1H, ATP5PF, ATP5F1C, ATP5MC1, ATP5F1A, ATP5F1B, ATP6V0E1, ATP5ME, ATP6V1B2
Column: pone.0057563.s020.xlsx-Additional_file_20-3_6_3_14

Genes (771): COA7, GUCD1, SIMC1, C1orf87, CEP15, KIAA1755, ARHGEF39, DRC1, LURAP1L, SMIM29, CCZ1B, TCIM, SETD9, C22orf23, DELE1, POC5, METTL25, C4orf33, TRIR, REDIC1, PGCKA1, MTURN, C15orf61, KIAA1614, LDAH, MTNAP1, RTRAF, KIAA1958, CFAP20, FAAP100, CFAP68, MIS18BP1, NDUFAF6, C1orf52, SSC5D, C7orf57, CLMB, GCFC2, CFAP69, ZSWIM8, CFAP300, C3orf70, C11orf68, SUSD6, CYSTM1, LTAP1, AJM1, UFL1, TASOR2, CDIP1, SAMD15, SWSAP1, CCM2L, EOLA1, ELP5, MMS22L, TRAPPC14, C14orf119, EPOP, C6orf132, TPRN, CFAP97, BRK1, C2orf42, ARK2N, NCBP3, PBDC1, FAM241B, HAPSTR1, GID8, BORA, MCMDC2, TRAPPC13, BPIFB1, SMCO3, STPG1, CFAP157, OSER1, MOSMO, SUCO, TASL, COA8, CACTIN, TMEM245, MFSD12, GLMP, C12orf57, C22orf39, METTL22, GARRE1, MILR1, CARD19, DEPP1, TMEM267, INAVA, SLX9, INTS13, CFAP418, VWA7, PALM3, AAMDC, DEMA1, MRGBP, CEP20, C1orf162, ELP6, CTIF, KANSL1, CEP128, PITHD1, CMC2, MCMBP, SPRTN, TXLNG, SAXO4, METTL21C, SWI5, BBLN, EVA1C, PEX39, TEDC1, SMCO4, FSAF1, CREBRF, EOGT, MTCL2, SDHAF4, PROSER2, CNPPD1, IFT43, SMG9, ODR4, STEEP1, POU2AF2, IZUMO4, EFCAB11, COA5, HMCES, TCEANC2, TMEM240, PRMT2IP, C17orf67, IGIP, VSTM4, SPTSSA, ERICH4, GON7, C16orf54, CCDC183, GSKIP, PDE4DIP, MYG1, COPRS, FIRRM, CFAP298, JHY, TMEM268, MACIR, MISO1, MALSU1, C12orf43, LRIF1, ADPRM, INTS15, TMA16, SPINDOC, CBARP, C18orf32, TPGS2, SKIDA1, C12orf76, ICE1, C10orf88, BABAM1, MPIG6B, TRAPPC8, METTL18, HECTD4, CIMAP3, TEKTIP1, NKAPD1, RTF2, RELCH, C1orf122, MICOS10, C9orf40, UVSSA, ARMH3, PRXL2B, C5orf22, C1orf146, EPCIP, NADK2, SLX4IP, CFAP95, FAM222A, TIGAR, CCDC178, CATIP, DNAAF9, C6orf52, MIMS1, CFAP61, NRDE2, NTPCR, ETFBKMT, NOP9, TMEM248, TMEM131L, INKA2, LAMTOR1, DMAC1, CCSAP, IFT46, FAXDC2, KXD1, INKA1, KHNYN, KIAA0930, CCDC198, SMIM15, KICS2, HYPK, SMIM20, SKA3, AREL1, FAM227B, EFCAB14, QNG1, LSMEM2, TEPSIN, C2orf80, NEXMIF, CCDC9B, TTI2, CZIB, C2orf15, GDPGP1, FREY1, NMRK1, VPS8, FAM174C, XXYLT1, NDUFAF7, MTRFR, POU2AF3, MNMIP1, KIAA1328, C1orf21, SPMIP4, AK8, CCDC191, RITA1, MAB21L3, SPRING1, RLIG1, METTL26, CACUL1, KIAA1549, C3orf62, COXFA4L3, CRACDL, SMIM24, LKAAEAR1, NDNF, CCDC7, WBP1L, AKAP19, BTBD8, RUBCN, RRP36, GID4, SPTSSB, C11orf87, TRIQK, TRAPPC11, C19orf44, PPDPFL, SDE2, C21orf91, ARMH4, BORCS8-MEF2B, MAU2, RUSF1, SZT2, KIAA1191, KIAA1671, PXDC1, SMIM12, C6orf120, UTP25, NREP, MISP, C2orf68, C1orf53, CFAP410, C2orf69, SBSPON, GPATCH2L, SPMIP6, RMC1, DNAAF3, SMIM3, PRSS55, LURAP1, CFAP210, SPACA9, TAMM41, PET100, NOA1, PROSER1, MIEN1, NOL4L, PGBD3, CARNMT1, C11orf58, TEX26, GATD3, C9orf78, PLGRKT, GASK1B, CFAP43, CCDC167, FAAP20, DTD2, GFOD1, FOCAD, CLBA1, KIAA0232, C11orf71, C16orf86, TBATA, KANSL3, LYSET, C6orf62, NPRL3, ARMC12, TMEM273, C12orf75, TIMM29, DDIAS, YAE1, ATOSA, RIOX1, SYCE3, BRAT1, ERG28, WDCP, BRD10, CHLSN, MEIOC, CNST, SHISAL1, ARL14EP, SLC18B1, CPLANE2, MICOS13, C1orf54, CFAP206, FAM219B, EMC1, FAM204A, CDPF1, PAXBP1, MIDEAS, HPF1, PAGR1, C21orf58, NATD1, KIAA0040, SPOUT1, C5orf24, BICRAL, COX14, SPACDR, TMEM260, SNORC, VPS35L, ACTMAP, SWT1, FAM221A, HIKESHI, C1orf115, METTL24, RAB5IF, TEFM, MYORG, MGME1, ADIRF, DCPH1, MSANTD3, INTS14, VIPAS39, COA1, PCLAF, KATNIP, OXLD1, CFAP92, C17orf75, BPIFB4, CCDC32, FAAP24, TSR3, ZBED8, C5orf15, PRR29, KIAA1586, TBC1D32, PPP1R36, C3orf38, LDLRAD4, EQTN, C3orf52, L3HYPDH, C1orf198, BCLAF3, SAMTOR, RBBP8NL, FAM241A, VPS9D1, METTL25B, NHSL3, CCDC169, MACF1, TMEM52B, C2orf72, C17orf100, LRMDA, AAR2, CFAP46, MPLKIP, R3HDM4, TEN1, TRMT44, TERB2, RGCC, C8orf33, C19orf73, TMEM243, CAAP1, NDUFB4, C17orf107, TLDC2, MZT1, C5orf63, TMEM263, MROH6, THEM6, RIMOC1, C1orf35, ACTL10, SHLD1, METTL23, SAPCD1, FERRY3, C9orf72, OARD1, VCPKMT, C17orf58, LACC1, TOR4A, PRXL2A, SERTM1, C19orf38, KANSL1L, C8orf76, C9orf43, KIAA2013, C14orf93, CYSRT1, SYNE4, DNAAF2, LOC391322, CIART, KDF1, SPATA45, C2CD5, FAM217B, BROX, AKIP1, ARLN, C18orf21, HILPDA, DORIP1, C1orf56, FUOM, CEP170B, HROB, ATP5MJ, VIRMA, HDIP1, FAM199X, AUNIP, ZFTA, VSIR, SLC52A3, C8orf58, S1PR3, EMSY, RADX, C1orf216, TMEM230, TMEM74B, ADISSP, HID1, TYW5, BLTP2, C19orf47, POMGNT2, SLIRP, CENPW, NDUFAF8, LAMTOR4, TIMM21, C1orf50, VSTM5, C4orf46, C1orf210, TSLIG2, ATG101, CXorf65, LRRC75B, NOXRED1, C7orf25, DZANK1, C9orf153, SHOC1, EFCAB12, ABITRAM, CFAP74, MTRES1, ILRUN, BORCS7, TIGD1, TPGS1, MEAK7, RSRP1, TANGO2, SMIM14, CAMKMT, FYB2, PGAP4, DENND11, C3orf18, BACC1, SAYSD1, FAM222B, CPED1, SRARP, EMC10, EMC7, REX1BD, HGH1, TMEM252, NOPCHAP1, C1orf74, PRADC1, UQCC6, SPIDR, C8orf48, SMIM8, PHAF1, MTCL1, MROH8, MYRF, CXorf58, MSANTD3-TMEFF1, KHDC4, PRR14L, COA6, CXorf38, BKGD, CHTOP, SMG8, CNOT11, TIMMDC1, PRXL2C, MEIOB, DRICH1, C5orf58, THEMIS2, TMEM259, C10orf62, C15orf40, DGLUCY, CFAP126, WDR83OS, MIMS2, CYREN, NICOL1, C19orf53, SAPCD2, CCDC174, JCAD, PIERCE1, DIPK2A, MEDAG, CIMIP2C, DNAAF8, MSANTD4, DBNDD2, C2orf81, LYRM9, SFR1, AARD, C15orf62, CEP295, CFAP77, TIGD6, TRMO, CTC1, UQCC3, TCAIM, AP5S1, TMEM270, MGARP, SPATA6L, CPLANE1, C17orf78, SMIM19, C11orf42, C9orf85, CABCOCO1, MYDGF, TMEM94, CEP57L1, ATRAID, USF3, URI1, FAM229B, ATOSB, RPP25L, R3HCC1L, CRACD, VXN, PAXX, APMAP, ABHD18, ENKD1, CFAP91, CCDC181, TMEM250, FAM209A, C19orf12, NAA25, C11orf52, LSMEM1, SPATA46, CYBC1, CMSS1, C1orf116, CFAP90, FAM219A, INIP, TICRR, C6orf136, SPRYD7, GET4, CEP19, USB1, TOP6BL, TMEM254, CFAP119, NPR3, CATSPERZ, SLC35F6, SHFL, ERMARD, C11orf24, PTRHD1, ABRACL, BRICD5, PPP1R35, LMNTD2, SMDT1, PROSER3, RIIAD1, C1orf174, BBOF1, TRMT1L, MIS18A, TMEM256, C9orf50, C16orf89, KATNBL1, RTCB, RTL10, AIRIM, BORCS6, EDRF1, C5orf34, RABL6, NYAP1, SUGCT, ARMH1, SPX, TMEM253, WDPCP, FRA10AC1, SZRD1, SPATA25, ADM5, SPATA31G1, GINM1, KIAA0513, INSYN1, DNPH1, IRF2BPL, TDRP, MAB21L4, STPG2, MIEF1, RBIS, MSANTD1, SELENOH, KIAA0825, IDNK, TMEM258, ELAPOR1, STKLD1, UQCC2, TMEM234, NUGGC, CACFD1, EXOC3L4, AOPEP, ANAPC16, MAP3K7CL, CEP85L, TMEM266, KNOP1, KANSL2, FAM234B, C1orf226, WASHC4, MB21D2, C19orf33, LCOR, OGFOD3, RBFA, LRRC73, SIGLECL1, VWA8, RESF1, PCNX4, CCDC186, CNBD2, EPG5, NWD2, TEX30, SMIM7, TASOR, PGBD2, TTI1, KIAA0753, ECRG4, C6orf89, NDUFAF5, RBM48, ZBED8L, C10orf95, CSTPP1, FAM216A, MROH7, DIPK2B, COPS9, MATCAP2, C12orf60, ATAT1, CDIN1, GPALPP1
Column: pone.0057563.s002.xlsx-Additional_file_2-Gene_ID
Caption: RNA transcripts (Table S1) and transcripts for 1,118 hypothetical proteins or open reading frames (**Table S2**)  Hypothetical proteins and open reading frames identified using human hg18 reference analysis of sequencing reads. This table includes: Homo sapiens NCBI RefSeq ID, gene ID, gene description, transcript length, number of N's, percent N's, fold coverage, FPKM, CDS, chromosome, chromosome start, chromosome end, strand, exons, and FASTA consensus sequence (baboon). (FASTQ sequences are deposited in GenBank, Accession # SRA053493).(XLSX)  Click here for additional data file

Genes (199): ACO2, MYLK, SEPHS1, SNX19, TERF1, CDKL3, MRPL10, LAPTM4B, GPATCH11, VPS35, ARL5A, PNPT1, CNOT7, HNRNPAB, PPP4R3B, EI24, PDE4DIP, CCT6B, GTF2H1, IL9R, GALNT14, SHC1, VPS37A, LMTK2, PNO1, TIMM17B, IDI1, DHX9, PSIP1, SYT3, DR1, GSTA3, WWP1, MPPE1, GAR1, NSD3, BCL2L1, AK4, PDAP1, CYP4F12, RAD23B, TMTC4, OSBPL9, CHRNB4, TRAF6, THEM4, PMM2, MTA1, HSD17B4, WIZ, SOCS5, CHEK2, BIN2, ADIPOR1, BCL2L12, PARN, RHBDF1, FYCO1, HERC2, ENAH, MRPL32, KHSRP, ABCB10, NQO1, GSTM1, SS18, MOCS1, COMMD4, HPS1, PPP2R5E, NMD3, EIF4EBP2, WNK1, CDK2AP2, IGSF3, RELA, BMX, MRPL11, CHORDC1, NUP50, ACSM5, LRRC4C, ERAS, DYNLT3, GOLGA2, FBLIM1, ATAD1, BHMT2, CYP1A1, ST6GAL1, EXOC6B, PRPF38A, MYO5B, KIF27, ATP5PD, PRP4K, ARMC1, TRMT1, NADK, FAU, HSBP1, TBL1XR1, POLD2, ATP5PB, ZMYM4, PPM1L, RNASEH1, GPS2, MTRF1L, NAMPT, ATP5MC1, SAFB, STOX2, PROS1, RDX, PIGP, AK3, CRTC1, RPL7L1, SUGP1, MED28, CSGALNACT2, NCOA4, SLC29A4, GLUD1, RBM3, CUBN, HSD17B12, ADAMTS7, MRPL35, NFU1, HEMK2, THRAP3, IMPDH1, CXADR, CDV3, CAPZA1, STK24, ZFYVE1, PTCD3, EIF1, OXR1, TLK1, NOX4, XPOT, EPCAM, FKBP4, API5, SLC4A8, PRCP, GPAT4, RTN4IP1, TRIM43, HNRNPH1, DNM1, NFYB, RNF145, AP1S2, FAM91A1, SNAPC1, MFN1, NECAP1, ADGRF5, ZBTB25, PGGT1B, FGFR3, KCTD8, CCT5, SRP72, CD2, HIBCH, MRPL19, CLIC4, SKP1, HNF1B, PA2G4, CSNK1G3, RSU1, RAD21, CISD2, IFT56, XIAP, UBXN2A, TARDBP, ITFG2, CNEP1R1, UBFD1, GMCL1, RBMX2, RHPN2, PCMTD2, AFG3L2, HECW1, ZFYVE9, STRADB, EP400, RPS6KB1, ARL6IP1, MIMS2
Column: pone.0057563.s014.xlsx-Additional_file_14-Gene_ID
Caption: were represented by 2–7 transcript variants, with an average of 1.5 variants per gene (**Table S14**)  Splice variant count of novel baboon RNAs compared with human hg18 and hg19 reference genomes. This table includes gene ID and number of variants per gene.(XLSX)  Click here for additional data file

Genes (169): ROBO1, SLC43A2, SORCS2, ESRRG, RNGTT, CPM, TST, ME3, SEC23A, PTGR3, KATNAL1, MAST4, PRUNE1, HOOK3, GRID1, PPME1, AFAP1, ANKRD30BL, SLC39A11, CLCN3, CCN4, ACSM2B, REPS2, ARMCX5-GPRASP2, HEATR4, MPPED2, TNFSF15, SLC15A5, MAP2K4, JAZF1, CLEC3B, HVCN1, SEPTIN7, GLTP, CTNNA3, PPARGC1B, KCNJ6, ARHGAP32, PICALM, EPS15L1, DIP2C, UPF2, HINT3, TRMT5, TSPEAR, FBXL18, RAB3GAP1, APBB2, ZFC3H1, HLA-B, XIAP, KIF13A, MAMDC2, MSANTD2, MLLT1, SPTLC2, ADCY6, NMNAT1, SHF, RXRB, RIOK2, STXBP6, SPTLC1, IL17RC, CFAP70, PCLO, EXOC3L2, ANK3, DIP2A, DPYS, ANKRD55, N4BP2L1, LRP2, UBE2K, SACM1L, STK38, PPEF2, AVP, SLC2A11, DLG2, XKR5, DAB1, RORA, PAFAH1B1, ACSM1, RNF31, SYNJ2BP-COX16, ZFHX3, GOT1, GPALPP1, TFCP2, BTRC, TRAF3, MRPL14, FGF14, PKP4, ARRB1, RDM1, ABTB2, ALDH9A1, POMGNT2, PDILT, TERF2, KIAA1549, STRN, PHLDB2, CCNJL, ANKRD27, SYNPO, RYR2, LRRTM3, USH2A, SLC47A2, KRCC1, SHQ1, CD80, SOCS7, ANKRD28, TBC1D9, FKBP9, CD48, CYP4F2, CPNE8, PSMG3, SLC16A9, CCDC90B, LAMB1, FAM20C, SLCO5A1, FXYD6-FXYD2, TBC1D25, FOXN3, H2BC18, RALGAPA2, SLC16A5, VEGFD, BLCAP, LRRC32, PRLR, PDE4D, C11orf71, SLC9C1, MCEE, EEIG1, ZHX1, PCDH15, SEC24B, CISD3, RANBP2, NOTCH2, KIF24, PTBP3, ZRANB3, HACD3, CABLES2, PTH, AGBL4, TUBB, SAV1, SPATA6, SERBP1, NPHS2, SLC36A1, EFCAB11, B9D1, NUP153, COL4A5, RRM2, PRPSAP1
Column: pone.0057563.s009.xlsx-Additional_file_9-Gene_ID
Caption: 1 lincRNA, 3 pre-miRNAs, and 1 snoRNA that ranged from 1- to 136,846-fold coverage (**Table S9**)  Baboon RNAs identified using RABT assembly of sequences and annotated using human hg19 assembly. This table includes: Cufflinks tracking ID, class code, XLOC, TSS ID, transcript length, number of N's, percent N's, fold coverage, FPKM, hg18 chromosome, hg18 chromosome start, hg18 chromosome end, hg18 strand, hg18 exons, gene ID, gene description, hg19 NCBI RefSeq ID, hg19 chromosome, hg19 chromosome start, hg19 chromosome end, hg19 strand, hg19 start codon, hg19 stop codon, hg19 number of exons, hg19 exon lengths, hg19 exon start positions relative to chromosome start, and FASTA consensus sequence (baboon). (FASTQ sequences are deposited in GenBank, Accession # SRA053493).(XLSX)  Click here for additional data file

Genes (508): BORCS7, C16orf90, FAM209A, HROB, LACC1, EMSY, UBALD1, TERB2, SRARP, SMIM7, C9orf78, ABHD17C, TMEM256, GINM1, DENND11, C1orf198, RAMAC, FAM43B, FAM193A, FAM171A1, ARHGEF37, FAM110C, COA6, PBDC1, CIART, NCMAP, PLGRKT, METTL26, FAM120C, CABCOCO1, RFLNA, HID1, ABRAXAS2, TOR4A, DORIP1, MCRIP2, SACK1H, VCPKMT, XXYLT1, KIAA0753, CCSAP, NYAP1, C2CD5, PRXL2A, SHLD2, EMC10, SERTM1, KIAA1328, KIAA1586, PDZD9, CMC2, SAXO1, ANTKMT, LDAH, LURAP1L, FAM120AOS, C14orf119, DCPH1, WDR83OS, FUOM, MBLAC1, SMCO4, TLDC2, C16orf86, FAM199X, GARRE1, KIAA1958, ABHD17A, S1PR3, PRR35, MAP10, SACK1F, NADK2, C1orf35, NTPCR, PROSER2, MTRFR, MSANTD2, HAPSTR1, MPLKIP, C8orf82, SDHAF1, TRAPPC8, TEX30, C18orf21, CFAP20, C19orf44, TMEM150C, ERICH4, SPIDR, SMIM14, NICOL1, SZRD1, MSANTD1, MZB1, ENKD1, NDUFAF6, CAMKMT, WBP1L, SLC35F6, CALHM5, FAM91A1, COX14, TMEM259, FAM168A, CPPED1, SMIM29, REDIC1, SUSD6, ATG101, CIMIP2B, ARL14EP, C12orf57, STPG4, MINAR1, KIAA2013, ARHGEF40, GDPGP1, FAM151B, SUGCT, SMIM10, KIAA0232, ARMH4, AKIP1, NDNF, C4orf46, SPRTN, C15orf62, MFSD12, MFSD2B, REX1BD, PET100, EQTN, FAM162B, LSMEM2, SMIM12, NYNRIN, FAM32A, C2orf81, THEM6, NOA1, CCDC32, HAUS3, FAM228A, SAMTOR, MILR1, VIRMA, C22orf15, STMP1, KANSL1, COXFA4L3, AARD, NDUFAF5, CIBAR1, TEX35, KATNBL1, SPTSSA, C17orf75, SETD9, C19orf38, MIGA1, TCAF1, ANAPC16, CIMAP3, EVA1B, LDLRAD4, SPMIP7, ERICH6, SUCO, NRDE2, FAM133B, TENT5B, MIEF1, CFAP68, PTX4, FAM167B, EEF2KMT, ARLN, DIPK2A, FAM168B, C9orf85, IFTAP, CYREN, RTRAF, INF2, C6orf136, AREL1, ERG28, SLF2, HMCES, THEMIS2, PGCKA1, BICRAL, ATOSB, C19orf47, CEP19, FAM217B, CLBA1, C3orf38, FAM167A, PHETA2, TRIQK, TSLIG2, MPV17L2, IZUMO4, CFAP95, CCDC174, FSAF1, GPALPP1, DNAAF2, MROH8, NKAPD1, C19orf53, CARD19, MGME1, EOLA1, TSR3, MZT2B, STPG3, SAXO5, WASHC2C, GATD3, FAM13C, SIGLECL1, MINDY2, URI1, FAM111B, CCZ1, RMC1, CENPW, ABHD16B, DIPK1B, SKA3, PHAF1, TASOR2, FAM234B, MYORG, FAM20B, C5orf24, SWT1, FAXDC2, NDUFAF8, MIGA2, RTF2, METTL25, FAM161B, FAM216A, ECRG4, CACFD1, CYBC1, SPATA31G1, OTULINL, SWI5, MTNAP1, SLX4IP, OTULIN, CDPF1, MOSMO, CFAP91, CPLANE2, CPED1, VCF2, GCFC2, C11orf71, SEL1L3, C3orf52, TIMM21, ATRAID, SIRAL1, TCEANC2, FAM131A, AP1AR, GARIN5A, PYROXD2, CFAP126, ADISSP, C6orf62, C11orf42, TMEM260, RBM48, TMEM273, TMEM230, NIBAN2, FAM222A, MRGBP, RALGAPB, CCDC160, SAMD15, BBLN, SACK1B, REC114, CEP57L1, LOC391322, SDHAF2, CWH43, ZBED8, FAAP24, PIERCE1, LMNTD2, SYNDIG1, TRAPPC13, SHFL, C22orf39, ETFBKMT, CCDC183, TVP23A, PXDC1, SACK1D, UFL1, TEKTIP1, FAM221B, ENDOV, SPOUT1, AP5Z1, C15orf40, C1orf74, STKLD1, C1orf115, RFLNB, FAM81A, RIPOR1, TENT5A, MTRES1, CFAP298, CACTIN, FAM227B, SMIM3, GARIN2, MZT1, SELENOH, TSLIG3C, AAMDC, SPINDOC, TSLIG3A, RMP64, CLPSL2, PAGR1, GLMP, MIEN1, ARB2A, VSTM4, DNAAF8, INIP, YBEY, TCAIM, CFAP300, MVB12B, RABL6, UBALD2, CAAP1, LGALSL, LYRM9, STRIP2, NXPE3, ABHD15, MIMS2, PLBD1, TANGO2, TMEM229B, KIAA0930, FAM111A, NATD1, TMEM245, EMC9, PIANP, FAM169A, C19orf12, EFCAB14, ENTREP3, TRAPPC11, SWSAP1, TMEM267, C21orf91, ADPRM, ATP5MJ, VSIG10, APMAP, TRMT112, FAM174B, DEMA1, ARK2N, TVP23B, C1orf53, FAM149A, AP5S1, PRSS55, FAM131B, PRXL2C, SMG9, MEAF6, CACUL1, SMIM20, FAM78A, PRMT9, RITA1, MTURN, PAXX, CREBRF, C19orf33, FAM161A, TMEM263, PGBD2, CIMIP2A, GAREM1, CARNMT1, ECT2L, CCDC158, GPCPD1, FAM174C, CMSS1, METTL14, MEIOC, KIAA0513, MAU2, RRP36, PPDPFL, CCDC157, ADIRF, ATPSCKMT, DNAAF9, WDPCP, BKGD, FAM180A, VCF1, NMRK1, C1orf21, GASK1B, FAM124A, LURAP1, FAM114A1, CXorf58, FIRRM, METTL22, SPATA33, MACIR, TIGAR, SIRAL2, SYNE3, DMAC1, COA1, CHLSN, ATG14, MALSU1, HDIP1, PHETA1, C5orf58, TEDC1, CEP170B, FHIP2A, EEIG2, YAE1, C16orf96, HAUS5, TIMCC, C15orf61, CIMIP2C, METTL25B, FYB2, BROX, DIPK1A, C4orf51, GID4, C1orf210, TMEM266, ERLN, SPRING1, C8orf58, DELE1, MTFR1L, TDRP, CYSTM1, WASHC4, FAM110A, C12orf75, VIPAS39, MCEMP1, RESF1, DCAF15, C8orf33, TIMMDC1, FAM221A, IFT46, SPX, SMIM13, STPG2, CLHC1, CASTOR1, ABITRAM, MEIOB, MISP, RIMOC1, FAM120A, FAM151A, RADX, TMA16, COX20, C4orf33, FAM135A, COA7, FAM76A, MCMDC2, RAB5IF, PPDPF, FAM241A, MAMSTR, TMEM131L, PPP1R35, C16orf95
Column: pone.0057563.s007.xlsx-Additional_file_7-Gene_ID
Caption: 1- to 1,480-fold coverage with expression values that ranged from 4.04×104 to 6.68×107 FPKM (**Table S7**)  Hypothetical proteins and open reading frames identified using RABT assembly of sequencing reads. This table includes: Cufflinks tracking ID, class code, nearest Homo sapiens NCBI RefSeq ID, gene ID, gene description, XLOC, TSS ID, CDS, transcript length, number of N's, percent N's, fold coverage, FPKM, chromosome, chromosome start, chromosome end, strand, exons, and FASTA consensus sequence (baboon). (FASTQ sequences are deposited in GenBank, Accession # SRA053493).(XLSX)  Click here for additional data file

Genes (19): NECAP1, CSGALNACT2, CYP4F12, PIGP, GALNT14, FAU, API5, SEPHS1, VPS35, NQO1, NMD3, PROS1, OXR1, EXOC6B, XPOT, NOX4, CLIC4, PARN, RPL7L1
Column: pone.0057563.s012.xlsx-Additional_file_12-Gene_ID
Caption: that ranged from 3.75×104 to 9.71×107 FPKM and 2 hypothetical proteins (LOC100499547 and LOC732516) (**Table S12**)  Baboon RNAs identified using RABT sequence assembly and annotated using ponAbe2 and rheMac2 genomes. This table includes: Cufflinks tracking ID, class code, XLOC, TSS ID, transcript length, number of N's, percent N's, fold coverage, FPKM, hg18 chromosome, hg18 chromosome start, hg18 chromosome end, hg18 strand, hg18 exons, gene ID, gene description, ponAbe2/rheMac2 NCBI RefSeq ID, ponAbe2/rheMac2 chromosome, ponAbe2/rheMac2 chromosome start, ponAbe2/rheMac2 chromosome end, ponAbe2/rheMac2 strand, ponAbe2/rheMac2 start codon, ponAbe2/rheMac2 stop codon, ponAbe2/rheMac2 number of exons, ponAbe2/rheMac2 exon lengths, ponAbe2/rheMac2 exon start positions relative to chromosome start, and FASTA consensus sequence (baboon). (FASTQ sequences are deposited in GenBank, Accession # SRA053493).(XLSX)  Click here for additional data file

Genes (296): POLR3K, SLC22A4, STEAP1, PCID2, TP53BP1, ASIP, SERPINB8, AKT2, ARF5, CD86, AXIN1, SOWAHA, CHPF, TMOD4, ARHGDIG, SEPTIN8, PTPA, TUBGCP4, CEP250, SLC22A12, RBM12, HMGB1, FAM3A, DOLPP1, HBD, UGT1A3, TFEB, PI4KB, APOBEC3G, RPL10, TMEM187, GCC1, GART, IFNG, HBA1, MAPDA, SERF2, ATP6AP1, UGT1A1, POGZ, KLK3, UQCC1, IFNAR2, STK11IP, IRF1, PPIP5K1, COX8A, CCL2, CXCR4, GDF9, SNX27, MATN4, IGF2, ITSN1, P4HA2, HOXA3, CCN2, CD28, SETD3, TUFT1, DEFA1, SON, IFNGR2, AMACR, TNNI2, EXT1, MDFI, PAXBP1, F10, ATP5F1C, SNX3, PPP2R5B, CDC42BPG, ACTB, ERGIC3, SLC5A3, SLC2A1, PHYH, LUC7L, FRS3, ZNF800, DBNDD2, FADS2, PRPF31, ZNF687, FGF1, TNF, ZNF669, TUBB2A, TAGAP, OVGP1, RPS4X, CDK14, ZPR1, KATNAL1, PROZ, LEAP2, FOXP2, ST7, NPRL3, DNAJC28, GMPPA, SDC4, CCR5, RBM39, DCLRE1C, WFIKKN1, MED20, MTO1, AFF4, MBOAT7, TSEN34, MOXD1, BRWD1, TRIM34, HOXA10, G6PD, CAPZA2, MAP4K2, LCA5L, CTTNBP2, HOXA1, IL10RB, IFNAR1, TTYH1, CLDN12, FLNA, KHDC1, NRXN2, RGS11, SNRNP25, CNOT3, YWHAH, CD274, LRRK2, MPP1, ATG2A, ATP5PO, ENPP1, DKC1, LPL, CXCL8, APOA5, FZD1, SYS1, KCNS1, PIGT, DONSON, GET1, WNT2, HOXA11, EMD, GHR, UGT1A6, PHYHD1, RENBP, SEMA6C, CAV1, CATSPER2, BATF2, DES, TES, PIP5K1A, SLC10A3, STRC, HOXA5, TRA2A, ESR1, FBXO7, MAD2L1, MRPL9, RSPH3, EEF1A1, SERINC4, DDX18, HOXA2, MEN1, LRP5, UGT1A8, UGT1A9, STEAP2, KIF3A, RASGRP2, FADS3, MIGA2, TUBGCP3, STK4, SELL, SFI1, UGT1A7, APOA1, UBQLNL, TIMP3, HBB, HOXA9, MET, B2M, MIER3, OLIG1, SELENBP1, RHBDF1, INSIG2, VPS72, ELL3, SF1, DNPEP, TMEM50B, TFPT, LYSMD1, MFAP1, NFS1, RAB40C, FADS1, PSMG1, RAD50, WDR76, LGALS14, DNASE1L1, CTSD, BMP4, PDIA2, MRPL23, GRM8, TIPE2, LENG1, MAP3K1, ATP11A, TP53TG5, DNAJB2, SLC5A1, IL5, INHA, CGN, PPIA, HCFC1, PISD, DEPDC5, ACSL6, LYZ, LENG9, DECR2, EIF4ENIF1, GTPBP10, BUD13, RFX5, RPS9, FOXP4, HOXA7, IL12B, SLC17A5, SCNM1, SYNJ1, CCND3, SHROOM1, RAB11FIP3, LSP1, PSMB4, L1CAM, LGALS1, GPHA2, ARPC4, TMC4, FAM234A, DOLK, LCAT, ARHGAP4, UGT1A4, PSMD4, FCGR3A, RPL36AL, CAV2, SEC63, PYGM, OSTM1, KYAT1, PDIA3, TRIM6, DRG1, USP49, MMP24, EHD1, LRRC8A, CD247, CRYZL1, LRTOMT, BCL11B, GDI1, ZSCAN29, BYSL, AVPR2, HOXA4, SLC22A5, TRIM22, MAP1A, MDFIC, TRIM5
Column: pone.0057563.s015.xlsx-Additional_file_15-Variant_Count_of_750_Transcripts_Identified_in_GenBank
Caption: were represented by 2–61 transcript variants, with an average of 2.3 variants per gene (**Table S15**)  Splice variant count of all baboon RNAs identified from RNA-Seq dataset. This table includes gene ID and number of variants per gene for 35,900 transcripts identified in RNA-Seq dataset, 750 transcripts identified in GenBank, and 35,150 transcripts novel for baboon.(XLSX)  Click here for additional data file

Genes (189): PRCP, THRAP3, ARL6IP1, RDX, LRRC4C, NUP50, ZFYVE9, ATAD1, SS18, IGSF3, GPAT4, TMTC4, CRTC1, HPS1, PDAP1, GLUD1, SUGP1, LAPTM4B, FBLIM1, SNAPC1, SLC4A8, XIAP, HIBCH, HERC2, HSD17B4, HSBP1, IMPDH1, RNF145, MRPL11, KHSRP, SNX19, SKP1, UBXN2A, HNRNPH1, GMCL1, CXADR, KCTD8, CYP1A1, GPS2, PDE4DIP, ZMYM4, TRAF6, HNRNPAB, SEPHS1, IFT56, PNPT1, RBMX2, TBL1XR1, DR1, NCOA4, CAPZA1, AP1S2, UBFD1, CSGALNACT2, CHRNB4, MRPL10, XPOT, DYNLT3, TARDBP, CDK2AP2, BHMT2, WIZ, ATP5PB, EPCAM, RHBDF1, TRMT1, GOLGA2, EXOC6B, MTRF1L, TERF1, RHPN2, PTCD3, STK24, IL9R, WWP1, HNF1B, AK4, VPS35, PSIP1, BMX, FGFR3, MRPL35, MIMS2, CHEK2, BCL2L12, TLK1, PROS1, NAMPT, CDV3, OSBPL9, RTN4IP1, RELA, GTF2H1, CNOT7, MTA1, CDKL3, KIF27, ARMC1, COMMD4, BIN2, MPPE1, ENAH, ERAS, CD2, IDI1, DNM1, ADAMTS7, NFYB, NADK, NSD3, OXR1, RNASEH1, GAR1, ACO2, THEM4, ARL5A, RBM3, RSU1, PNO1, ST6GAL1, CUBN, CNEP1R1, LMTK2, CCT6B, GSTM1, PA2G4, MFN1, AK3, SAFB, HSD17B12, HECW1, EIF4EBP2, PCMTD2, RAD21, MYO5B, FKBP4, ITFG2, POLD2, EP400, TRIM43, SHC1, AFG3L2, SOCS5, GPATCH11, MYLK, EIF1, BCL2L1, MED28, ATP5PD, DHX9, SRP72, ACSM5, SYT3, VPS37A, CSNK1G3, MOCS1, PPP2R5E, FYCO1, MRPL32, ATP5MC1, API5, PMM2, ZFYVE1, PPM1L, RAD23B, PRP4K, FAM91A1, WNK1, ABCB10, ADIPOR1, EI24, CHORDC1, STRADB, CISD2, SLC29A4, STOX2, PGGT1B, PPP4R3B, GSTA3, TIMM17B, ADGRF5, MRPL19, NOX4, ZBTB25, NFU1, PRPF38A, HEMK2, CCT5, RPS6KB1
Column: pone.0057563.s013.xlsx-Additional_file_13-Gene_ID
Caption: that ranged from 7.61×104 to 4.20×1010 FPKM and 2 hypothetical proteins (LOC100174909 and LOC498145) (**Table S13**)  Baboon RNAs identified using RABT sequence assembly and annotated using rn4 genome assembly. This table includes: Cufflinks tracking ID, class code, XLOC, TSS ID, transcript length, number of N's, percent N's, fold coverage, FPKM, hg18 chromosome, hg18 chromosome start, hg18 chromosome end, hg18 strand, hg18 exons, gene ID, gene description, rn4 NCBI RefSeq ID, rn4 chromosome, rn4 chromosome start, rn4 chromosome end, rn4 strand, rn4 start codon, rn4 stop codon, rn4 number of exons, rn4 exon lengths, rn4 exon start positions relative to chromosome start, and FASTA consensus sequence (baboon). (FASTQ sequences are deposited in GenBank, Accession # SRA053493).(XLSX)  Click here for additional data file

Paper: PMC3634053
